Paper: PMC9483895 (part 7 of 8)
Source: Rummagene, which extracts columns of genes from supplementary tables. Genes are given as human symbols even where the study used another organism, and not in the table's order.

Column: 438_2022_1954_MOESM6_ESM.xlsx-2385_nonOS-2395_non-OS_genes_linked_with_at_least_ONE_LTR7_loci
Caption: Supplementary Table S2 (XLSX 23675 KB)
Genes (2365): A2ML1 A4GALT AADACL3 AADAT ABCA13 ABCA8 ABCB5 ABCB9 ABCC12 ABCC4 ABCG2 ABHD12B ABRAXAS2 ACAA1 ACAD9 ACHE ACOX2 ACOXL ACSL3 ACSL5 ACSM6 ACTL6A ACTR3B ACTR3C ACTRT1 ACYP2 ADA ADAM17 ADAM18 ADAM2 ADAM29 ADAMTS14 ADAMTS15 ADAMTS16 ADAMTS17 ADAMTS2 ADAMTS3 ADAMTS5 ADARB2 ADAT2 ADCY1 ADCY2 ADCY8 ADD2 ADGRA1 ADGRA3 ADGRB3 ADGRE5 ADGRG6 ADGRL1 ADGRL2 ADGRL3 ADGRL4 ADIG ADRA1D ADRA2C ADRB3 AEN AFF3 AGBL1 AGFG1 AGK AGPAT4 AGTPBP1 AGTR1 AGTR2 AHSP AIG1 AJAP1 AK4 AKAP1 AKAP10 AKAP4 AKAP7 AKR1D1 ALCAM ALDH1L1 ALDH3B2 ALG10 ALG1L2 ALOX12B ALOX15B ALOX5 ALPK2 ALPL AMELY AMIGO2 AMY1C AMZ2 ANAPC7 ANG ANGPT4 ANKRD10 ANKRD13A ANKRD2 ANKRD20A1 ANKRD28 ANKRD36B ANKRD36C ANKRD46 ANKRD50 ANKRD7 ANKRD9 ANLN ANO3 ANO4 ANOS1 ANP32E ANPEP ANTXR2 ANTXRL ANXA1 ANXA10 ANXA3 AOAH AOC1 AOPEP AP1S2 AP3B2 AP3S2 APBA1 APBB1IP API5 APOB APOBEC3F APOBEC3G APOBEC3H APOOL AQP11 AQP7 ARAP2 ARB2A ARFGAP3 ARHGAP20 ARHGAP40 ARHGEF10 ARHGEF26 ARHGEF37 ARHGEF5 ARL4A ARL6 ARPC2 ARPC3 ARPC5 ARPP21 ARRB1 ARRDC4 ARSD ART1 ART5 ASAH2 ASB12 ASB14 ASB5 ASB8 ASGR1 ASGR2 ASIC2 ASIP ASMT ATAD3B ATF7IP ATF7IP2 ATG10 ATG3 ATOSA ATOSB ATP10A ATP10B ATP10D ATP11B ATP11C ATP12A ATP1B1 ATP23 ATP2B2 ATP2C2 ATP5MC3 ATP5PF ATP8A1 ATP8B1 ATP8B4 ATPSCKMT ATXN3 ATXN7L3B AVL9 B3GLCT B3GNT7 B4GALNT4 BACE2 BAX BAZ2B BBX BCAR3 BCAT1 BCHE BCL2L14 BCL7C BEND5 BEX3 BFSP2 BHLHE22 BHLHE40 BICD1 BLID BMERB1 BMP2K BNC1 BOD1L1 BOD1L2 BOLL BPY2 BRINP1 BRINP3 BRWD3 BSND BTBD3 BTBD9 BTG3 BTLA BTN1A1 BTN2A1 BUD13 BZW1 C10orf120 C11orf58 C14orf132 C1orf174 C1orf94 C21orf91 C2CD4B C5AR1 C7orf25 C8orf33 C8orf48 CA10 CA2 CA4 CA8 CAAP1 CAB39 CABLES1 CACNA1B CACNA2D3 CACNG3 CACUL1 CAD CADM1 CADM2 CADPS2 CALB1 CALML5 CALN1 CAMK1G CAMK2D CANT1 CAPG CAPN12 CAPN13 CARD14 CARHSP1 CARMIL1 CASP10 CASP14 CASP6 CASR CAV2 CAVIN2 CAVIN3 CBLB CBLL2 CBLN2 CBLN4 CBR4 CBX7 CCDC141 CCDC170 CCDC180 CCDC33 CCDC71L CCDC80 CCDC86 CCDC90B CCDC91 CCL2 CCL20 CCL26 CCL28 CCN2 CCN5 CCND2 CCNG1 CCNY CCPG1 CCR2 CCR3 CCR5 CCR6 CCRL2 CCS CCSAP CCT8L2 CCZ1B CD109 CD177 CD180 CD1D CD2 CD200 CD200R1L CD2BP2 CD300A CD300LB CD300LF CD70 CD72 CD81 CD83 CD86 CDA CDC42EP3 CDC42SE2 CDC50B CDCA7 CDH10 CDH11 CDH12 CDH16 CDH18 CDH19 CDH26 CDH4 CDH6 CDH7 CDH8 CDH9 CDK20 CDKAL1 CDKL3 CDR2 CDS1 CDV3 CDX4 CDY1 CDY1B CDY2B CEACAM1 CEACAM20 CEACAM8 CENPC CENPO CENPS CENPW CEP152 CEP43 CEP78 CERS4 CFAP410 CFAP46 CFAP95 CFI CFL2 CGNL1 CHAC2 CHD1L CHD6 CHFR CHIC1 CHL1 CHMP3 CHODL CHP1 CHRM3 CHRM5 CHRNA10 CHST2 CHST9 CHSY1 CHSY3 CILP2 CITED4 CLASP2 CLCN5 CLDN1 CLDN10 CLDN17 CLEC12A CLEC14A CLEC18C CLEC1B CLEC20A CLEC2B CLEC4D CLEC6A CLINT1 CLIP1 CLK1 CLNK CLVS2 CLXN CMKLR1 CMTM6 CNBP CNGA3 CNGB3 CNIH3 CNNM1 CNOT10 CNOT11 CNOT2 CNOT6 CNOT6L CNP CNST CNTN3 CNTN4 CNTN5 CNTN6 CNTNAP2 CNTNAP3 CNTNAP3B CNTNAP3C CNTNAP5 COBL COL12A1 COL14A1 COL21A1 COL22A1 COL28A1 COL5A2 COL6A5 COPG1 COPRS COQ7 CORIN COX10 COX11 COX16 COX5B COX6C COX7A1 COX8C COXFA4 CP CPA6 CPAP CPEB1 CPED1 CPLANE1 CPM CPNE4 CPNE8 CPO CPQ CPSF6 CPXCR1 CR1 CR1L CRHBP CRISPLD1 CRLF2 CRLF3 CRTAM CRYBA4 CRYGA CSF2RA CSF2RB CSF3 CSMD1 CSMD3 CSNK1E CSNK1G3 CSNK2A3 CSRNP3 CST1 CST2 CST8 CST9L CSTF2 CSTF2T CT83 CTAGE15 CTAGE4 CTAGE6 CTDSP2 CTH CTNND2 CTPS1 CTSF CTSO CTSV CXCL13 CXCL17 CXCR1 CXXC4 CXorf66 CYB5A CYB5R1 CYBRD1 CYLC2 CYP1B1 CYP2F1 CYP2S1 CYP3A5 CYP3A7-CYP3A51P CYP4F2 CYP7A1 CYRIA CYSLTR1 CYSLTR2 CYTIP CYYR1 DAB2IP DACH2 DAOA DAP DAPK1 DAXX DAZ2 DAZL DCAF12L1 DCD DCDC2C DCHS2 DCK DCSTAMP DCTD DDHD1 DDI1 DDX18 DDX3Y DDX53 DEFB127 DEFB128 DEFB131A DEFB4A DEFB4B DENND11 DENND1B DEPTOR DET1 DGLUCY DHFR2 DHRS2 DHRS4 DHRS9 DHX15 DHX34 DIAPH2 DIPK1C DIPK2A DIPK2B DIRAS2 DISC1 DKK2 DLEC1 DLGAP2 DLL3 DMAC1 DMRTA1 DMRTB1 DMRTC1B DNAAF4 DNAH12 DNAH14 DNAH8 DNAH9 DNAJB5 DNAJC1 DNAJC11 DNAJC15 DNAJC19 DNAL1 DNASE2 DNMT3B DNTT DOK5 DPH6 DPP10 DPP6 DPPA2 DPT DPYSL3 DSC1 DSEL DSG1 DTWD2 DUSP1 DUSP10 DUSP19 DUSP26 DUSP4 DUSP5 DUXB DYRK2 EBNA1BP2 ECRG4 EDDM3A EDEM1 EDIL3 EEF2KMT EFCAB3 EFCAB7 EFCAB8 EFCC1 EFR3A EHMT1 EID3 EIF4A3 EIF4EBP1 ELAVL2 ELF2 ELL2 ELMO1 ELMOD3 EMC2 EMCN EML6 EMP1 EMP2 ENDOV ENOPH1 ENOX1 ENPEP ENPP1 ENSA ENTPD6 ENTREP1 ENTREP2 ENY2 EPB41L4A EPHA4 EPHA5 EPHA6 EPHA7 EPHB2 EPHX1 EPS8L3 ERG28 ERGIC1 ERGIC2 ERI1 ERMN ERVMER34-1 ERVW-1 ESD ESR1 ETAA1 ETFRF1 ETNK1 ETNPPL EVA1A EXD1 EXOSC6 EYS F11 F11R FAAH2 FAM107A FAM110A FAM110B FAM124A FAM124B FAM133A FAM135B FAM169A FAM174A FAM174B FAM209B FAM3B FAM3C FAM3D FAM76B FAM86B2 FAM90A1 FAM90A26 FAM9A FAR1 FAR2 FARP1 FBLL1 FBN2 FBN3 FBP1 FBP2 FBXL7 FBXO15 FBXO28 FBXO31 FBXO33 FBXO8 FCAR FER FETUB FEZ2 FGF12 FGF7 FH FICD FKBP1C FLVCR1 FLVCR2 FMO4 FMR1 FNBP1L FNDC3A FOLH1 FOXA1 FOXB2 FOXD4L6 FOXF1 FOXL1 FRAT2 FRG1 FRG2C FRK FRMPD4 FSCB FSD1L FSIP2 FSTL5 FTH1 FTHL17 FTMT FUT3 FUT5 FUT6 FXYD2 FXYD3 FXYD4 GABRB2 GABRG1 GABRG3 GABRP GADD45G GADL1 GAL GALK1 GALNT13 GALNT14 GALNT15 GALNT17 GALNT18 GALNT2 GALNT3 GALNT5 GALNT7 GALNTL6 GAR1 GAREM1 GARIN6 GASK1B GATB GBP4 GBP7 GCFC2 GCNT2 GCNT3 GCNT4 GFPT2 GHITM GIMAP7 GIMAP8 GIMD1 GJA5 GJA8 GJD3 GJD4 GJE1 GK2 GK5 GLIPR1 GLP1R GLRX3 GLT1D1 GLUD2 GMPR GMPS GNB4 GNPDA2 GOLGA4 GOLGA5 GOLGA8A GOLIM4 GOLPH3L GORASP2 GOSR1 GOT2 GP6 GPAT2 GPAT3 GPC5 GPD1L GPM6A GPM6B GPR12 GPR135 GPR139 GPR141 GPR149 GPR158 GPR160 GPR37 GPR6 GPR68 GPR78 GPR83 GPRASP2 GPRASP3 GRAMD2B GRB14 GRIA1 GRIA3 GRIK1 GRIK2 GRIK3 GRIN2A GRIN3A GRM2 GRM4 GRM7 GRM8 GRPR GSAP GSDMB GSDMC GSTM3 GSTM5 GTPBP8 GUCY2C GUCY2F GULP1 GYG2 GYPC GZMA GZMK H2BC12L H3-5 H4C16 H4C2 HACD1 HAND1 HAPSTR1 HAUS5 HBG2 HCN1 HDDC2 HDX HECTD1 HECTD2 HECW1 HELB HELZ HENMT1 HEPHL1 HERC6 HHIPL2 HHLA2 HIF3A HINT1 HIVEP2 HIVEP3 HLF HMCN1 HMGCS1 HMGN5 HMGXB4 HMHB1 HMX1 HNF4G HNMT HNRNPD HOMEZ HORMAD2 HPDL HPF1 HPGDS HPN HPS3 HPSE2 HRG HS3ST2 HS3ST3A1 HS3ST4 HS3ST5 HSD17B6 HSF2BP HSFY1 HSFY2 HTR1A HTR1E HTR1F HTR7 HYCC1 IAH1 ICE1 ICOS IDH1 IDH2 IFI44 IFIT1B IFIT2 IFITM3 IFNE IFT70A IFT81 IGF2BP2 IGFBP1 IGFBP3 IGFBP7 IGFBPL1 IGFL1 IGFL2 IGFL3 IGFL4 IGSF11 IGSF23 IL13RA2 IL15 IL15RA IL1RAPL1 IL1RN IL20RA IL20RB IL22RA2 IL2RA IL33 IL34 IL38 IL6 IL7 IL7R IL9R IMMP2L IMPG1 INAFM1 INCENP ING3 INO80 INPP4B INPP5B INSC INSIG2 IP6K2 IPO5 IPO8 IQCF6 IRAG2 IRAK1BP1 IRAK3 IRF8 IRS4 ISM1 ISM2 ISX ITFG1 ITGAL ITGAM ITGB5 ITLN1 ITLN2 ITPKB ITPRID1 IZUMO1R IZUMO3 JADE1 JRKL KAT14 KBTBD2 KBTBD6 KBTBD7 KBTBD8 KCNA4 KCNAB1 KCNB2 KCND2 KCNE4 KCNE5 KCNIP1 KCNIP4 KCNJ3 KCNJ4 KCNK1 KCNK12 KCNK2 KCNK5 KCNK9 KCNMB2 KCNS2 KCNT2 KCNU1 KCNV1 KCTD16 KCTD3 KCTD6 KCTD7 KDM3A KDM4E KDM5D KHDRBS2 KHDRBS3 KIAA0319L KIAA1217 KIF2B KIFC1 KIRREL1 KIRREL3 KITLG KIZ KLF13 KLF15 KLF18 KLF8 KLHDC4 KLHL1 KLHL13 KLHL29 KLHL4 KLKB1 KLRD1 KLRF1 KLRG2 KLRK1 KRABD2 KRABD4 KRABD5 KRR1 KRTAP5-11 KRTAP5-7 KYNU LAIR1 LAMTOR5 LANCL3 LAPTM4A LARGE1 LARS2 LCOR LCORL LDB2 LDLRAD1 LEPROT LEPROTL1 LGALS12 LGALS7 LGALSL LGMN LHFPL1 LHX9 LILRA2 LILRA4 LILRA5 LIN54 LIN7A LIN7C LINGO2 LIPC LIPI LIPT2 LMCD1 LMO3 LNX1 LOC102724200 LOC102724428 LOC102724594 LONP2 LONRF1 LPCAT3 LPCAT4 LRATD2 LRCH1 LRFN2 LRFN5 LRIG3 LRMDA LRP8 LRRC19 LRRC37A3 LRRC38 LRRC3B LRRC4C LRRC70 LRRCC1 LRRFIP2 LRRIQ3 LRRN1 LRRN3 LRRTM1 LRRTM2 LRRTM3 LRRTM4 LRTM1 LSAMP LSMEM1 LTBP4 LUC7L2 LUZP2 LYPLAL1 LYZ MACC1 MAGEA1 MAGEA11 MAGEB18 MAGEB2 MAGEB5 MAGEC2 MALT1 MAMDC2 MAML2 MAML3 MAN1A1 MAN2B2 MANEA MAOA MAP1LC3C MAP2 MAP3K13 MAP3K20 MAP3K21 MAP3K5 MAP7 MAPK10 MAPRE1 MAPRE2 MARCHF11 MARCHF3 MARCHF8 MARS2 MARVELD3 MAST4 MATN1 MATN2 MB21D2 MBD2 MBL2 MBNL1 MCEE MCF2L MCTP2 MCUB MDH1B MEAK7 MED13 MED15 MED4 MEI4 MEIS3 MEPE MERTK METTL15 METTL25 METTL4 METTL8 METTL9 MFAP3L MFSD1 MGARP MGAT4C MIA2 MIER2 MIER3 MLLT10 MLN MMAA MMADHC MMD MME MMP12 MMP13 MMP16 MMP17 MMP2 MMRN1 MMRN2 MMUT MOB4 MOBP MOGAT1 MOK MON2 MORC1 MOS MOSPD1 MPDZ MPG MPHOSPH10 MPP7 MPV17L MREG MRGPRG MRPS30 MRPS7 MS4A10 MSC MSH5 MSL2 MSMB MSR1 MSRA MT1H MT1HL1 MT1X MTCL1 MTF1 MTLN MTMR3 MTMR8 MTRR MTSS2 MUC3A MUCL1 MVB12B MX1 MXRA5 MYADM MYB MYCT1 MYH15 MYO16 MYO1B MYO1D MYO3A MYOM1 MYOM2 MYRFL MYRIP MYSM1 NAA11 NAA16 NAA35 NAAA NAALADL2 NABP1 NADSYN1 NAGK NANOGP8 NANOS1 NAP1L3 NAT1 NAT2 NAV3 NBAS NBPF6 NBR1 NCAM2 NCF2 NCK2 NCOA1 NCR1 NDFIP2 NDST3 NDST4 NDUFC2 NDUFC2-KCTD14 NEBL NECTIN1 NECTIN3 NEGR1 NEK6 NELL2 NENF NET1 NETO1 NETO2 NEURL1 NEUROD6 NFE2L3 NFU1 NFX1 NGF NHS NIN NIPSNAP3B NIT2 NKAIN2 NKAP NLGN1 NLGN4X NLGN4Y NLRP12 NLRP5 NLRP7 NMBR NMI NMUR1 NMUR2 NNT NOCT NOD1 NOL11 NONO NOS1AP NOX4 NOX5 NPAP1 NPFFR2 NPHP1 NPHP4 NPIPB11 NPIPB13 NPIPB3 NPIPB4 NPIPB5 NPM1 NPSR1 NPVF NPY NPY2R NR0B1 NREP NRG3 NRN1 NRSN1 NRXN1 NSMCE3 NSUN6 NT5C2 NT5C3A NT5E NTM NTN4 NUCLEOLIN NUDT12 NUDT15 NUDT4 NUF2 NUMBL NUP50 NUP85 NUS1 NXNL2 NXPH1 NXPH2 NXT2 OBI1 OC90 ODAD4 ODF4 OFD1 OGDHL OGFRL1 OIP5 OLFM3 OLFM4 OLFML3 OMA1 OPALIN OPCML OPN4 OPRM1 OPTC OR10A3 OR10H1 OR13A1 OR13H1 OR14C36 OR14J1 OR1F1 OR1I1 OR1N1 OR1N2 OR2A1 OR2A42 OR2J2 OR2M3 OR2M4 OR2M7 OR4A5 OR4C11 OR4C13 OR4C15 OR4E2 OR4F16 OR51V1 OR52A1 OR56A1 OR56B4 OR5AS1 OR5H14 OR5H2 OR5K1 OR5K3 OR5P3 OR6A2 OR6M1 OR6V1 OR8H1 OR8I2 OR8K1 OSBPL11 OSBPL5 OSTC OSTF1 OSTN OTOL1 OTOP1 OTOR OTUD1 OTUD4 OXSM P2RY1 P3H2 PABPC3 PABPC4L PABPC5 PACRG PACRGL PADI1 PAIP2B PAK1 PAK1IP1 PALMD PANK3 PAPPA PAPSS1 PAQR3 PARD3B PARP11 PARP4 PARVB PARVG PBDC1 PBK PBOV1 PBX4 PCDH11X PCDH11Y PCDH15 PCDH17 PCDH18 PCDH19 PCDH20 PCDH7 PCDH8 PCGF5 PCMTD1 PCNX1 PCP4 PCSK9 PDCD6IP PDE10A PDE11A PDE4B PDE5A PDE8B PDE9A PDHA2 PDHB PDK1 PDLIM1 PDLIM5 PDP1 PDP2 PDZRN4 PEBP4 PENK PEX1 PEX5L PFKM PFKP PGBD5 PGD PGM1 PGRMC1 PGRMC2 PHACTR1 PHACTR3 PHAX PHF21B PHF3 PHKA1 PHLPP2 PHTF2 PHYHIPL PIGK PIK3AP1 PIK3C2G PIK3CG PINK1 PIP PITPNC1 PITPNM2 PIWIL3 PIWIL4 PKD2 PLA2G12A PLA2G2A PLA2G2E PLA2G4A PLA2G5 PLAAT1 PLAAT4 PLAAT5 PLAC8 PLB1 PLCL1 PLCL2 PLCXD1 PLD1 PLD5 PLEKHA7 PLEKHO1 PLPP4 PLPPR4 PLPPR5 PLS3 PLSCR2 PLSCR4 PLXDC2 PLXNA2 PLXNA4 PM20D1 PMIS2 PNCK PNLIP PNLIPRP3 PNMA1 PNMA6A PNP PODN POGK POLDIP3 POLE4 POM121L12 POM121L2 POMK PON1 POT1 POTED POU1F1 POU2AF3 POU3F4 POU5F1B POU5F2 PPDPFL PPEF2 PPFIA1 PPFIA2 PPIAL4A PPM1H PPP1R12C PPP1R2C PPP1R3A PPP1R3B PPP1R9A PPP2R1A PPP2R2C PPP2R2D PPP2R3B PPP6R3 PRAG1 PRAMEF18 PRAMEF5 PRB2 PRCP PRDM5 PRDM9 PRDX4 PRDX6 PRELID2 PREX2 PRG4 PRIMA1 PRKAR2A PRKCB PRKCQ PRKG2 PRKX PRL PRLHR PRLR PRODH PROK1 PROK2 PROS1 PRPS2 PRR15 PRR16 PRR20C PRR20E PRRC2C PRRG1 PRRT1B PRSS55 PRTG PRUNE2 PSD3 PSEN2 PSG9 PSKH2 PSMA1 PSMA6 PSMD12 PSME4 PTCHD1 PTCHD3 PTCHD4 PTGER3 PTGES PTGFRN PTGR3 PTH2R PTPN13 PTPRG PTPRK PTPRT PTPRU PTPRZ1 PUDP PXDC1 PXDNL PXYLP1 PYDC1 PYDC2 PYGB PYGL PYGO1 QKI QPCT RAB11FIP4 RAB17 RAB20 RAB28 RAB37 RAB38 RAB39A RAB40A RAB42 RAB6C RAB7A RABEP1 RAD51AP2 RAG2 RALBP1 RALGAPA2 RALYL RAMP1 RANBP17 RANBP6 RAP1GAP RAP1GDS1 RAP2A RAP2B RAPGEF6 RARRES2 RASA2 RASEF RASGEF1A RASGEF1B RASL11B RBL1 RBM42 RBM43 RBM44 RBM46 RBMY1B RBMY1E RBMY1F RBMY1J RCBTB2 RD3 RDH8 REEP3 REG1B REG3A REG3G RERGL RFC3 RFLNA RFTN2 RGCC RGPD3 RGS13 RGS17 RGS2 RGS22 RGS5 RGS7 RGS9 RGSL1 RHBDF1 RHOBTB2 RHOU RHOXF2 RHOXF2B RIMKLB RIN2 RIPK2 RIPOR2 RIT2 RMDN2 RNASE1 RNASE10 RNASE3 RNF112 RNF125 RNF144A RNF144B RNF148 RNF187 RNF19A RNF212B RNF213 RNF217 RNF7 RORB RP1L1 RPA4 RPE65 RPEL1 RPIA RPL10L RPL39L RPRD1A RPRM RPS20 RPS29 RPS3A RPS4Y2 RPS6KA4 RPSA RRAGB RRAGC RSPH3 RSU1 RTL4 RTP1 RTP3 RTP4 RXFP2 RYR3 S100G S100Z SAFB2 SAMD11 SAMD3 SAMHD1 SARAF SASH1 SAYSD1 SCAF11 SCARA5 SCCPDH SCD SCG2 SCGB2B2 SCGB3A2 SCIMP SCIN SCLT1 SCML1 SCN7A SCOC SCP2 SCPEP1 SCRT2 SDC1 SDC2 SDHAF3 SDR16C5 SDR9C7 SEC11C SEC16B SEC23IP SEC61B SEC62 SECTM1 SELENOT SELL SELP SEMA3D SEMA3E SEMA4B SEMA4F SEMA6A SEMA6D SEPHS2 SEPTIN11 SERHL2 SERINC3 SERINC5 SERP1 SERPINB8 SERPIND1 SERPINE2 SERTAD4 SERTM2 SESN3 SETMAR SFRP2 SFSWAP SFTPB SFTPD SGCZ SGO1 SH2B2 SH3D19 SH3GL3 SHFL SHISA3 SHISA9 SHOX SI SIAH1 SIPA1L1 SIPA1L2 SIRPA SIRPG SIT1 SIX2 SKA1 SLC10A2 SLC13A5 SLC16A1 SLC16A7 SLC18B1 SLC19A3 SLC22A1 SLC22A11 SLC22A2 SLC22A23 SLC22A3 SLC22A9 SLC24A3 SLC25A14 SLC25A43 SLC25A48 SLC25A52 SLC26A7 SLC26A9 SLC27A6 SLC28A3 SLC2A8 SLC30A1 SLC30A4 SLC35D4 SLC35F2 SLC35F3 SLC38A1 SLC39A10 SLC44A1 SLC44A3 SLC47A1 SLC4A3 SLC4A4 SLC5A6 SLC5A9 SLC6A14 SLC6A15 SLC6A6 SLC6A8 SLC71A2 SLC7A11 SLC7A14 SLC8A3 SLC9A9 SLCO1B3 SLCO1B3-SLCO1B7 SLCO1C1 SLCO4C1 SLITRK2 SLITRK4 SLITRK5 SLITRK6 SLX1B SMAD1 SMARCA1 SMARCA2 SMARCAD1 SMIM10 SMIM26 SMIM28 SMIM30 SMIM32 SMIM36 SMLR1 SMNDC1 SMOC2 SMPDL3A SMR3B SMYD3 SNAPC3 SNCAIP SNRPN SNTG1 SNTN SNX16 SNX19 SNX2 SNX4 SNX6 SNX7 SNX9 SOCS6 SOHLH2 SORCS1 SORCS3 SORL1 SOX14 SP100 SPACA1 SPAG16 SPAM1 SPANXA1 SPANXC SPART SPATA16 SPATA19 SPATA31A1 SPATA31A3 SPATA31A5 SPATA31D1 SPATA46 SPATA6 SPATS1 SPATS2L SPCS3 SPESP1 SPIDR SPINK1 SPINT4 SPMAP2 SPN SPOCK1 SPOCK3 SPON1 SPP1 SPRED2 SPSB4 SPTLC3 SPTY2D1 SQOR SRBD1 SRSF6 SRY SST SSTR1 SSU72L2 SSU72L3 SSU72L4 SSU72L5 SSU72L6 ST18 ST3GAL1 ST6GAL2 ST6GALNAC1 ST6GALNAC2 ST6GALNAC5 ST8SIA2 ST8SIA4 ST8SIA6 STAB2 STAC STAM STARD13 STARD4 STEAP1B STEAP4 STK17A STK26 STK3 STK32A STK32B STMN1 STMN2 STMND1 STRIP2 STRIT1 STT3B STX6 STXBP4 STXBP6 SULT1A4 SULT6B1 SUN5 SV2C SVIP SYCP1 SYN3 SYNCRIP SYNPR SYT10 SYT14 SYT6 SYTL4 TAC1 TACR1 TACR3 TAF11L14 TAF9B TAFA1 TAFA2 TAFA3 TAFA4 TARBP1 TAS2R1 TAS2R41 TATDN3 TBC1D2 TBC1D23 TBC1D32 TBC1D8 TBL1Y TBX5 TCAF1 TCAIM TCEA3 TCEAL2 TDRD3 TDRP TECPR2 TECRL TECTB TENM2 TENT4A TENT5A TENT5D TES TESPA1 TEX13C TEX19 TEX44 TFPI2 TGFA TGIF2LX TGIF2LY THAP3 THAP5 THAP9 THBS4 THOC2 THSD7B THY1 TIGD4 TIMM23B TIMM50 TLE1 TLK1 TLN2 TLR3 TLR4 TLR5 TLR8 TLX1 TM4SF20 TMC7 TMCO5A TMED7 TMEM114 TMEM117 TMEM121 TMEM131 TMEM132B TMEM132C TMEM132D TMEM135 TMEM150C TMEM154 TMEM158 TMEM160 TMEM164 TMEM168 TMEM174 TMEM181 TMEM182 TMEM183A TMEM185A TMEM196 TMEM200A TMEM225 TMEM229A TMEM232 TMEM242 TMEM254 TMEM41A TMEM42 TMEM47 TMEM61 TMEM64 TMEM86A TMEM87B TMPRSS11A TMPRSS11B TMPRSS11E TMPRSS11F TMPRSS15 TMPRSS2 TMSB4X TMTC1 TMTC2 TMX3 TNFAIP6 TNFSF11 TNFSF18 TNFSF4 TNFSF9 TNIK TNKS TNNT1 TNP1 TNS1 TOE1 TOM1L1 TOMM7 TOP2A TOR1B TP53BP2 TPBGL TPPP TPST1 TPTE TRA2B TRABD2B TRAM1L1 TRAPPC8 TRDN TREH TRH TRHDE TRHR TRIM24 TRIM27 TRIM34 TRIM43 TRIM48 TRIM67 TRIM71 TRIM9 TRIML1 TRIP11 TRIQK TRMT44 TRMT5 TRNAU1AP TRPC4 TRPC7 TRPM1 TRPM2 TSEN15 TSHB TSLIG3A TSN TSPAN12 TSPAN32 TSPAN7 TSPY1 TSPY2 TSPY4 TSPYL5 TSSK3 TST TTBK2 TTC14 TTC23L TTLL11 TTLL7 TTPA TUBA3C TUBB2A TUBB4A TULP4 TUNAR TUSC3 TUT7 TXNL1 TYR TYW1 TYW5 U2SURP UBASH3B UBE2U UBE2V2 UBP1 UBTD1 UBXN2B UCHL5 UCK2 UFM1 UGGT2 UGP2 ULK2 UMPS UNC5CL UNC5D UNC93B1 UPK1B UPP1 UQCRC2 URB2 USH2A USP12 USP17L3 USP25 USP32 USP39 USP44 USP9Y USPL1 UTRN UTY VAMP7 VASH2 VCPKMT VCX2 VCX3A VCX3B VCY1B VGLL3 VIM VLDLR VNN2 VPS50 VPS54 VRK2 VSTM2A VSTM5 VWA3B VWA7 VWC2 VWC2L WAPL WASF3 WDR20 WDR25 WDR27 WDR33 WDR37 WDR41 WDR7 WDR72 WDR75 WFDC10A WFDC3 WFDC8 WIPF3 WNT16 WNT8B WTIP XAF1 XKR3 XPC XPR1 XRN1 YTHDF3 ZBBX ZBED1 ZBED5 ZBTB33 ZBTB8B ZC3H11D ZC3H12A ZC3H12B ZC3HAV1 ZC3HAV1L ZC4H2 ZCCHC13 ZCCHC4 ZCCHC8 ZDHHC11B ZDHHC14 ZDHHC15 ZFAND2A ZFAND3 ZFAND4 ZFP14 ZHX2 ZKSCAN2 ZKSCAN7 ZMAT1 ZMYM1 ZMYM3 ZMYM4 ZNF107 ZNF114 ZNF121 ZNF133 ZNF138 ZNF141 ZNF146 ZNF16 ZNF18 ZNF195 ZNF208 ZNF213 ZNF22 ZNF24 ZNF280C ZNF311 ZNF318 ZNF320 ZNF350 ZNF354C ZNF385D ZNF391 ZNF396 ZNF397 ZNF407 ZNF426 ZNF43 ZNF431 ZNF436 ZNF445 ZNF462 ZNF486 ZNF492 ZNF525 ZNF527 ZNF532 ZNF561 ZNF562 ZNF564 ZNF565 ZNF569 ZNF57 ZNF572 ZNF578 ZNF595 ZNF600 ZNF605 ZNF608 ZNF611 ZNF615 ZNF621 ZNF622 ZNF629 ZNF66 ZNF670 ZNF675 ZNF682 ZNF691 ZNF701 ZNF705B ZNF705G ZNF706 ZNF714 ZNF718 ZNF721 ZNF724 ZNF728 ZNF730 ZNF737 ZNF77 ZNF787 ZNF79 ZNF804A ZNF804B ZNF808 ZNF827 ZNF83 ZNF836 ZNF845 ZNF846 ZNF85 ZNF852 ZNF860 ZNF888 ZNF90 ZNF91 ZNF98 ZNG1F ZNRF4 ZP4 ZPBP2 ZSCAN16 ZSWIM5 ZXDB

Column: 438_2022_1954_MOESM6_ESM.xlsx-2385_nonOS-Term_22
Caption: Supplementary Table S2 (XLSX 23675 KB)
Genes (221): AHR AIRE AR ATF1 ATF2 ATF3 BACH1 BATF BCL3 BCLAF1 BCOR BHLHE40 BMI1 BRCA1 BRF1 BRF2 CBFB CBX3 CCND1 CCNE1 CCNT2 CDKN1B CDKN2AIP CDX2 CEBPA CEBPB CEBPD CHD1 CIITA CLOCK CNOT3 CREB1 CREM CTCF CTNNB1 CUX1 DACH1 E2F1 E2F2 E2F4 E2F6 EED ELF1 ELK1 EMX2 EP300 EPAS1 ERG ESR1 ESR2 ESRRA ESRRB ETS1 EZH2 FLI1 FOS FOXA1 FOXA2 FOXP3 GABPB1 GATA1 GATA2 GATA3 GATA4 GFI1B GLI1 GTF2B GTF3C2 HCFC1 HDAC2 HDAC8 HIF1A HNF1A HNF4A HNF4G HOXD13 HSF1 HTT IKZF1 ILF2 ILF3 IRF1 IRF3 IRF4 IRF6 JARID2 JUN JUNB JUND KAT2A KDM5A KDM5B KDM6A KLF5 KRT7 LMO2 LMO4 LMX1B MAX MBD4 MEF2A MEF2C MEIS1 MITF MTA3 MXI1 MYB MYBL1 MYBL2 MYC MYCN NANOG NCOA1 NCOR1 NEUROD1 NFATC1 NFE2 NFE2L2 NFIC NFKB1 NFYA NFYB NOD2 NOTCH1 NR0B1 NR1I2 NR2C2 NR2F2 NR3C1 NR4A1 NR4A2 PADI4 PAX3 PAX5 PBX3 PCGF2 PDX1 PHC1 PML POLE POLR2A POU2F2 POU3F2 POU4F1 POU5F1 PPARD PPARG PPARGC1A PRDM1 RAD21 RARA RARG REST RFX5 RNF2 RUNX1 RUNX3 RXRA SALL1 SALL4 SETDB1 SIN3A SIN3B SIRT3 SIRT6 SMAD1 SMAD2 SMAD3 SMAD4 SMARCA4 SMARCB1 SMARCC1 SMARCC2 SMC3 SOX2 SP1 SP2 SP3 SPI1 SREBF1 SREBF2 SRF STAT1 STAT2 STAT3 STAT4 STAT5A STAT5B STAT6 SUZ12 TAF1 TAF7 TAL1 TARDBP TBL1XR1 TBP TCF12 TCF3 TCF4 TCF7L2 TCOF1 TFAP2A TFAP2C THAP1 TP53 TP63 TRIM28 UBTF UPF1 USF1 USF2 VDR WRNIP1 WT1 XRCC4 YAP1 YY1 ZBTB33 ZEB1 ZFP42 ZZZ3

Column: 438_2022_1954_MOESM6_ESM.xlsx-2385_nonOS-Term_23
Caption: Supplementary Table S2 (XLSX 23675 KB)
Genes (279): AAR2 AATF ABCC8 ABL1 ACTA1 ACTB ACTG1 ADA2 ADH1A AGO1 AGO2 AKT1 ALB ALG1 APC APP AQP9 AR ARF1 ARF6 ARRB1 ARRB2 ATG12 ATM ATN1 ATP6V1B1 ATXN1 BCL2 BEX3 BMS1 BRCA1 BTK CALM1 CALM3 CAMK2A CASP3 CASP8 CAV1 CBL CCDC85B CCT2 CCT3 CCT4 CCT8 CD40LG CDC42 CDH1 CDK1 CDK2 CDK4 CDK5 CEP41 CHD3 CHUK CLPB CLTC COPS5 COPS6 CREB1 CREBBP CRK CSNK1E CSNK2A1 CSNK2A2 CTNNB1 CUL1 DDX19B DLG4 DNAJC2 DNM1 DYNLL1 EEF1A1 EEF1G EGFR EIF1B ENG EP300 EPB41 ERBB2 ESR1 ESR2 EWSR1 FLNA FOS FYN GABARAP GABARAPL1 GABARAPL2 GCN1 GNAI2 GNAI3 GRB2 GRIN1 GRIN2B GSK3B GSTK1 H2AX H3C1 HDAC1 HDAC2 HDAC3 HDAC4 HGS HNRNPA1 HNRNPK HSP90AA1 HSP90AB1 HSPA1A HSPA5 HSPA8 HSPD1 HTT IGF1R IKBKB IKBKE IKBKG IL7R INSR IRS1 ITGB1 JAK1 JAK2 JUN KAT2A KAT5 LCK LSM1 LYN MAP1LC3A MAP1LC3B MAP3K1 MAP3K14 MAP3K3 MAP3K7 MAPK1 MAPK10 MAPK13 MAPK14 MAPK3 MAPK8 MAPK9 MCC MCM2 MDFI MDM2 MED19 MEPCE MTOR MYC NAF1 NCK1 NCOR1 NEDD4 NEDD4L NFKB1 NFKB2 NFKBIA NPM1 NR3C1 PABPC1 PAK1 PARP1 PCNA PDCD11 PDGFRB PEX2 PFDN1 PHLDA3 PIK3CA PIK3R1 PIN1 PLCG1 PLCG2 PLK1 PMP2 POLR2A PPP1CA PPP2CA PPP2R1A PRKAB1 PRKACA PRKACB PRKCA PRKCB PRKCD PRKCE PRKCZ PRKDC PRKG1 PTK2 PTP4A3 PTPN11 PTPN6 PWP2 RAC1 RAF1 RB1 RELA RFC1 RHOA RIF1 RNPS1 RO60 RPA2 RPL27A RPL3 RPL5 RPL7A RPLP0 RPN1 RPS27A RPS3 RPS6KA3 RTN1 RUVBL1 RUVBL2 SACM1L SAMM50 SDHA SEC63 SETDB1 SFN SGK1 SHC1 SIN3A SKP1 SLC2A4 SMAD1 SMAD2 SMAD3 SMAD4 SMAD9 SMARCA4 SMURF1 SMURF2 SNCA SP1 SQSTM1 SRC SRRM2 STAT1 STAT3 SUMO1 SUMO2 SYK TAF1 TAF2 TAF6 TAF9 TBP TCP1 TGFBR1 TNFRSF1A TNFRSF1B TNIK TOP1 TP53 TRAF2 TRAF3IP2 TRAF6 TRIM21 TUBB UBA1 UBB UBC UBE2I UBQLN4 USP7 VCL VHL VIM XPO1 XRCC6 YWHAB YWHAE YWHAG YWHAH YWHAQ YWHAZ

Column: 438_2022_1954_MOESM6_ESM.xlsx-935_LTR5_Hs-935_LTR5_Hs_genes
Caption: Supplementary Table S2 (XLSX 23675 KB)
Genes (924): AARS2 ABCB8 ABCC12 ABCC2 ABCC4 ABHD4 ABI1 ACO1 ACP6 ACTL7B ACTN4 ADAM18 ADAM2 ADAMTS16 ADAMTS2 ADAMTS3 ADARB2 ADCK1 ADCYAP1 ADGRA3 ADGRG7 ADGRL2 ADGRL3 ADGRL4 ADIPOQ ADM ADRA2C AGL AGXT2 AICDA AIP AIRE AK2 AK4 AKAIN1 AKR1A1 ALDH1A1 ALDH3B2 ALDH8A1 ALG10B ALG1L2 ALKBH1 ALOX12B ALOX15B ALPG ALPI ALX1 AMELY AMOT AMPD3 AMY1C ANKDD1B ANKRD26 ANKRD30A ANKRD7 ANKS4B ANO2 ANXA1 AOPEP AP1S1 APBB1IP APELA APOF APPL2 AQP4 AQP7B ARL11 ARL4C ARL4D ARL8B ASCL4 ASH1L ASRGL1 ATG3 ATG4A ATG9B ATL2 ATP12A ATP23 ATXN7L3B AUTS2 AZIN2 BARD1 BCR BFAR BHLHE40 BICD1 BOC BPNT2 BPY2 BPY2B BPY2C BRD3 BRINP3 BTG3 C10orf95 C1GALT1 C21orf91 C2CD4C C3orf18 CAAP1 CAB39 CACNA2D2 CACNA2D3 CAMK1G CAPN13 CARD18 CASP10 CCDC102B CCDC180 CCDC88A CCL4 CCZ1B CD109 CD320 CD48 CDC5L CDH18 CDH19 CDH2 CDH26 CDH4 CDH6 CDKL4 CDRT15L2 CDY1 CDY1B CEACAM20 CENPC CENPS CEP126 CEP63 CEP97 CERT1 CFAP126 CFLAR CHCHD4 CHD1L CHD6 CHMP6 CHODL CHRM1 CHRNA6 CHST12 CHST9 CHURC1 CIDEC CILP CIMAP3 CLEC4D CLEC6A CNGA3 CNIH4 CNR1 CNTLN CNTN3 CNTNAP4 COL12A1 COL14A1 COL22A1 COL4A6 COL5A1 CPAP CPHXL CPO CR1 CR1L CRLF2 CRLF3 CRNN CRP CRPPA CRYAA CRYGA CSF3R CSMD3 CST1 CST2 CST4 CST5 CSTF3 CT45A3 CT55 CTH CTSO CTSV CYP1B1 CYP2E1 CYP4B1 DAB2IP DAGLA DAZ2 DCAF12L1 DCBLD2 DCPH1 DDX3Y DDX6 DEFB107A DEFB107B DEFB115 DEFB131A DEK DENND2A DENND4A DENR DEPTOR DET1 DGCR2 DGCR6 DHCR7 DIPK2A DLGAP1 DMRTC1B DNA2 DNAJB6 DNAJC15 DNMBP DOCK2 DOK6 DR1 DRD5 DSEL DUSP23 EEA1 EEF2KMT EFCAB14 EFHD2 EFNA5 EIF2S3B EIF3B EIF3K ENOX1 ENSA ENTPD6 EPHA5 EPHA7 EPPK1 ERV3-1 EVPLL EYS F11R F9 FA2H FAAH2 FABP2 FAM110B FAM135B FAM151A FAM170A FAM20A FANCC FANCM FBL FBXO22 FBXO8 FCN2 FGF10 FGF13 FGF9 FGFBP2 FGL1 FLRT2 FN3K FNDC10 FNTB FOLR1 FOLR3 FOXA1 FOXD4L4 FOXD4L5 FOXD4L6 FOXI1 FOXK1 FRAT2 FRG2C FRK FRRS1 FSTL5 FUBP1 FXYD4 GABRE GAD2 GALC GALNT8 GBP1 GDF7 GDPD1 GGT1 GGT5 GGTLC1 GGTLC2 GGTLC3 GJA10 GJA5 GLRX3 GML GNA13 GNG10 GOLPH3L GOSR1 GPHRA GPHRB GPR17 GRIA3 GRIA4 GRIK3 GRM4 GRM8 GSTA2 GSTA3 GSTA4 GSTT2B GYS2 H1-1 H2BC11 H2BC13 H3-5 H4C11 H4C12 HAO1 HCN1 HELZ HENMT1 HEY2 HGSNAT HLA-DOB HLA-DQA1 HLA-DQA2 HLA-DQB2 HPCAL1 HPGD HS3ST5 HS6ST1 HSBP1L1 HSFY2 HSPA13 HTR2C HTR7 HUS1 HYAL4 HYCC1 HYOU1 IDH1 IFT172 IGLL1 IGLL5 IGSF23 IL36G IL37 IL6ST ILRUN IPO8 IRAK1BP1 IRX1 ITGAV ITLN1 ITLN2 ITM2C JAK1 JAZF1 JRKL KANSL1 KAZN KCNA6 KCND2 KCNE4 KCNK3 KCNK9 KCNT2 KCNU1 KCTD7 KDM1B KDM5D KHDRBS3 KIF20B KIF26B KIF2B KIF9 KLF4 KLF7 KLF8 KLHL1 KLHL7 KLRB1 KLRG2 KMT2E KRTAP5-11 KRTCAP3 KTI12 KY LANCL2 LCE5A LCLAT1 LDAH LDHB LDLRAP1 LGALS12 LGALS9B LGALS9C LHFPL3 LHX8 LIMS3 LIMS4 LIPH LIPI LIX1L LOC102724197 LOC102724594 LPAR1 LPCAT1 LRIG3 LRRC23 LRRC37A LRRC37A3 LRRC4C LRRIQ3 LRRTM3 LUC7L2 LUZP2 LY6D LYPLA1 MAGEA10 MAGOHB MALL MALRD1 MAN1A1 MAN1C1 MANEA MAP3K1 MAP4K3 MATN1 MCTP2 MEI4 MEOX2 MERTK METTL4 MFAP5 MGAT1 MIF MINDY2 MIS18BP1 MKRN1 MLN MMACHC MMP24 MOBP MPHOSPH8 MROH7 MRPL18 MRPL20 MRPL35 MRPL36 MRPS11 MRPS30 MRS2 MS4A18 MS4A8 MSTO1 MTIF2 MTLN MTRR MUSK MX1 MYADM MYO3B MYO7B MYT1L NAALADL2 NAT2 NBPF11 NBPF12 NBPF15 NBPF20 NBPF26 NBPF6 NBPF9 NCBP2 NCOA7 NCR1 NDST3 NDUFA7 NDUFAB1 NDUFAF7 NDUFV1 NECAB1 NEGR1 NFKB2 NHS NIT2 NLGN4Y NLRP12 NLRP2 NMUR1 NNT NOCT NOL6 NOVA1 NPAS2 NPFFR2 NPY NQO2 NR2F1 NR2F2 NRBP2 NRG1 NSMAF NSUN4 NTF3 NUAK1 NUDT4 NVL OLFM4 OLFML3 OLIG3 OR11H1 OR11H12 OR11H4 OR4A15 OR4C15 OR4F15 OR4F3 OR4K17 OR4L1 OR5AS1 OR6C3 OR6C75 OR8I2 OSBPL11 OTOP1 OVGP1 OXA1L PABPC3 PABPC5 PAIP1 PARP16 PARP4 PCDH11Y PCM1 PDCL3 PDE10A PDE4B PDE4D PDE4DIP PDE5A PDGFC PEMT PEX2 PFKP PHF3 PHKA1 PHKA2 PHKB PID1 PIK3C3 PIWIL3 PKIA PLA2G10 PLA2G4A PLAAT4 PLOD2 PLPP1 PLPP7 PLSCR1 PLSCR2 PLXDC2 PLXNA1 PLXNA2 PLXND1 PNISR PNLDC1 POMGNT2 POT1 POTED PPARGC1A PPEF1 PPIAL4E PPIAL4F PPIAL4G PPIAL4H PPP1R15A PPP1R2B PPP1R3A PPP2R2D PPTC7 PRDX1 PRDX4 PRKAB2 PRKCQ PRLR PRODH PROM1 PRR16 PRRC2B PRSS3 PRSS38 PSD3 PSMA8 PSMC4 PSMD12 PTAR1 PTCHD1 PTGER3 PTPRD PTPRN2 PTPRT PTPRU PUF60 PYGB RAB15 RAB3B RAB3C RAB6C RAD9B RAF1 RAG2 RAI1 RAPGEF2 RASGEF1A RASSF9 RBFOX1 RBM11 RBM8A RBMY1B RBMY1J RCBTB1 REEP1 REEP3 REPS2 RILPL1 RIMBP3 RIMS3 RIPK1 RMND1 RMP64 RNF112 RNF24 RNGTT RPL24 RPL8 RPS14 RPS25 RPS4Y2 RPSA RPTOR RPUSD3 RRAGB RRM2 RRP12 RTL8C RUFY1 SARDH SCAND3 SCG2 SCGB1A1 SCGB1D1 SCGB1D4 SCGB2A1 SCN8A SDHC SDK1 SEC22B SEC61G SELENOK SEMA4A SEMA5A SEMA6A SENP2 SERPINB6 SERPINB9 SETD2 SFMBT2 SGCD SGCG SGIP1 SGK1 SH3GL2 SHANK2 SHOX SIPA1L3 SLAIN2 SLAMF1 SLC16A7 SLC24A1 SLC25A16 SLC25A29 SLC25A44 SLC25A47 SLC25A52 SLC35A5 SLC35F6 SLC38A9 SLC39A10 SLC3A2 SLC44A5 SLC47A1 SLC4A8 SLC60A2 SLC6A6 SLC7A11 SLC7A4 SLCO4C1 SLITRK2 SLTM SMIM30 SMOX SMYD3 SNRK SNRNP35 SNRPC SNX9 SOCS4 SORBS2 SOX21 SP5 SPATA31A1 SPATA31A6 SPHKAP SPIDR SPMAP2 SPOCK1 SPP2 SPSB2 SPTB SPTLC2 SSBP1 SSTR1 SSU72 ST3GAL6 ST6GAL1 ST6GALNAC3 ST8SIA4 STAP1 STK31 STOM STXBP6 SULT6B1 SUN3 SUSD2 SVIP SYCE1 SYT6 SYT7 TAF11L14 TAF4B TAS2R3 TAX1BP1 TBC1D23 TBC1D32 TBC1D3B TBCD TBL1XR1 TBL1Y TCEA1 TCP11L1 TEC TECRL TEKT4 TENM1 TEX13C TEX44 TFG TFRC TGIF2LX TGIF2LY THAP1 THBS2 THOC2 TIMELESS TIMM50 TLR3 TMCC1 TMED5 TMEFF2 TMEM106A TMEM114 TMEM134 TMEM14A TMEM40 TMEM41B TMEM51 TMEM64 TMEM87B TMPRSS11B TMPRSS15 TMTC1 TMX4 TNFAIP3 TNFRSF13B TNK2 TOM1L1 TOMM70 TOX TP63 TPRA1 TPRG1 TPST1 TPTE2 TRAM1L1 TRAPPC12 TRAPPC8 TREH TRH TRHDE TRIM27 TRIM38 TRIM52 TRIM60 TRIM61 TRPC6 TRPC7 TSPY1 TSPY2 TTC5 TUBA3C TULP2 TYRP1 TYW1 U2AF1 UBA6 UBE2E1 UBE2E2 UBE2Q2 UGCG UGT2B10 UGT2B15 UNC93B1 UQCRFS1 UQCRH USP18 USP9Y UTY VAV2 VOPP1 VSIG10 VSTM2A VWA3B VWC2L WASL WDHD1 WDR1 WDR27 WDR5 WDR59 WNT7A WNT9A WRN WSCD2 XPC YIPF4 YPEL2 YTHDC1 YY1AP1 ZC3H15 ZDHHC14 ZFP14 ZFP28 ZFP3 ZFP30 ZFP62 ZIC3 ZNF100 ZNF136 ZNF184 ZNF233 ZNF235 ZNF30 ZNF322 ZNF33B ZNF354A ZNF354B ZNF383 ZNF419 ZNF420 ZNF429 ZNF432 ZNF44 ZNF449 ZNF470 ZNF486 ZNF492 ZNF517 ZNF518B ZNF528 ZNF534 ZNF540 ZNF552 ZNF565 ZNF568 ZNF571 ZNF573 ZNF578 ZNF585A ZNF586 ZNF599 ZNF611 ZNF614 ZNF615 ZNF624 ZNF649 ZNF658 ZNF675 ZNF681 ZNF684 ZNF695 ZNF696 ZNF701 ZNF703 ZNF718 ZNF722 ZNF728 ZNF729 ZNF730 ZNF732 ZNF737 ZNF75D ZNF793 ZNF808 ZNF83 ZNF875 ZNF90 ZNF92 ZNF98 ZP2 ZXDB

Column: 438_2022_1954_MOESM6_ESM.xlsx-935_LTR5_Hs-Genes_2
Caption: Supplementary Table S2 (XLSX 23675 KB)
Genes (32): ALG10B ALOX12B BCR CASP10 CIDEC CNGA3 CPAP CR1 DNAJB6 FA2H FANCC GJA5 IDH1 IFT172 LDLRAP1 MAP3K1 MFAP5 NHS PEX2 PPP1R3A RAF1 REEP1 SDHC SGCD SGCG SPTB TBC1D23 TLR3 TNFRSF13B TP63 TYRP1 XPC

Column: 438_2022_1954_MOESM6_ESM.xlsx-935_LTR5_Hs-Genes_6
Caption: Supplementary Table S2 (XLSX 23675 KB)
Genes (78): ADAMTS16 ADAMTS3 ADCYAP1 ADGRL3 ADGRL4 APBB1IP AQP4 CDH19 CHST9 CNR1 CNTNAP4 COL12A1 COL22A1 CSF3R CST5 DRD5 EFNA5 FAM20A FGFBP2 FOXI1 FSTL5 GGTLC3 GJA5 GPR17 GRIA4 GRM8 HLA-DQA1 HPGD HTR2C ITLN1 ITM2C KCNK3 KCNT2 KHDRBS3 KLRB1 LDHB LPAR1 LPCAT1 LRRC4C MAN1A1 MCTP2 MOBP MS4A8 NEGR1 NPFFR2 NPY NR2F2 NRG1 PDE4B PDE4D PEMT PID1 PLA2G10 PLXDC2 PPARGC1A PRDX4 PRLR PRODH PTPRD PTPRT RAB3B RBFOX1 RRM2 SCGB1A1 SEMA5A SFMBT2 SPHKAP SPOCK1 ST6GALNAC3 STXBP6 SYT6 TMEM40 TNFRSF13B TOX TRHDE TRPC6 TRPC7 VWC2L

Column: 438_2022_1954_MOESM6_ESM.xlsx-935_LTR5_Hs-Term_22
Caption: Supplementary Table S2 (XLSX 23675 KB)
Genes (146): AHR AIRE AR ATF2 BACH1 BCL11A BCL11B BCL3 BCLAF1 BMI1 BRCA1 BRF2 CBX3 CCND1 CCNE1 CDKN1B CDKN2AIP CEBPA CEBPB CLOCK CNOT3 CREB1 CTCF CTNNB1 E2F1 E2F4 E2F6 EED ELF1 ELK1 EP300 ESR1 ESR2 ESRRA ESRRB ETS1 ETS2 EZH2 FOS FOXM1 FOXP3 GATA1 GFI1B GLI1 GTF2B HCFC1 HDAC2 HDAC8 HIF1A HNF1A HNF4A HSF1 HTT ILF2 ILF3 IRF3 IRF4 IRF8 JUN JUNB JUND KAT2A KDM5B KDM6A LMO2 LMO4 MAX MBD4 MEF2A MTF2 MYB MYBL2 MYC NANOG NCOA1 NCOR1 NFE2 NFE2L2 NFIC NFKB1 NFYB NOD2 NOTCH1 NR1I2 NR2C2 NR3C1 NR4A1 NRF1 PAX3 PCGF2 PHF8 PML POLE POLR2A POU5F1 PPARG RAD21 RARA RFX5 RNF2 RUNX1 RXRA SETDB1 SIN3A SIN3B SIRT3 SMAD1 SMAD2 SMAD3 SMAD4 SMARCA4 SMARCB1 SMARCC2 SMC3 SOX2 SP1 SPI1 STAT1 STAT2 STAT3 STAT4 STAT5A STAT5B STAT6 SUZ12 TAF1 TAF7 TAL1 TBP TCF12 TCF3 TCOF1 TFAP2A TP53 TP63 TRIM28 UBTF UPF1 USF1 USF2 VDR WRNIP1 WT1 XRCC4 YAP1 YY1
